Source: Rummagene, which extracts columns of genes from supplementary tables. Genes are given as human symbols even where the study used another organism, and not in the table's order.

Genes (9): ANXA8L1, TCF7L2, JMJD1C, HUWE1, RALGAPB, RPLP0, ATP2B1, FBN2, H4C8
Column: jcav11p3357s1.xlsx-Sheet1-Unnamed_1
Caption: Supplementary table  Click here for additional data file

Genes (8): TAB2, NREP, NR1H2, PNRC1, MYO1B, LDHA, PABPC4, MAP1B
Column: jcav11p3357s1.xlsx-Sheet1-Unnamed_3
Caption: Supplementary table  Click here for additional data file

Paper: PMC7097957
